Paper: PMC10124545
Source: Rummagene, which extracts columns of genes from supplementary tables. Genes are given as human symbols even where the study used another organism, and not in the table's order.

Column: peerj-11-15070-s002.xlsx-Table_S2-Table_S2_Primers_that_were_used_for_qPCR
Caption: data. GAPDH was used as a reference gene. Primers for qPCR was presented in **Table S2**  Primers that were used for qPCR  Click here for additional data file
Genes (20): AKR1C1 CDKN2A CCND1 GAPDH SERPINA3 DKK1 IL1RN COL9A2 TPM4 PLA2G2A APOC3 PTAFR MICAL1 IL1R2 MYCN IL18 PAIP1 CCL14 HAMP MT1F

Column: peerj-11-15070-s006.xlsx-Table_S6-Unnamed_12
Caption: 2F. All the DEGs were listed with detailed information including FPKMs and fold changes (**Table S6**)  Differential expression of genes between siPAIP1 and control  Click here for additional data file
Genes (509): EGFL7 FSTL1 BICD1 ZC3HAV1L SAMD14 CTSZ PGLYRP2 AOC3 TUBA1A AKR1C1 UPB1 TTYH2 SMKR1 KNG1 IFIT1 NEURL4 PRKD1 HSPB8 GBP2 SLC22A9 POTEE HTR1D MEIS3 FMNL3 ABHD16B OGFR SETD7 KLRC2 H4C2 TPM4 DLGAP1 GAL3ST2 H1-4 TRIM7 PLA2G4B L1CAM TRIOBP SLC9B1 KHNYN ACTL8 IL22RA1 UVSSA SPTBN2 PDZK1IP1 ZNF652 BMERB1 PYROXD2 VGF TMEM140 VILL CTF1 HCAR3 TPSG1 CYP3A7-CYP3A51P HELZ2 ISM2 H2AC11 ANGPTL4 RNF213 HERC6 ZNF221 CCL26 BTN1A1 SLC38A8 IL17RD SHISA8 LIPC WNT7B CPNE2 ZNF501 NTSR1 RRBP1 MYO7B IGFBP1 MS4A15 CHRDL2 RASGRP3 LEAP2 ZIM2 SHROOM2 PPP1R9B LTBP1 AKR1B15 DUX4 KIF1C GNAO1 ZNF737 SERPINA3 C11orf96 KCNK3 LGALS9 ITGAL GDF1 ACSL6 KCNAB3 RAB6B PMFBP1 ROBO4 MAP1B CALY APOC3 ZNF22 TRAF1 H2BC18 CARF PCNT FBLN2 NPPB ZBED6 SSTR3 SOCS3 PLEKHG5 TRPV4 CREB3L3 HERC2 ONECUT1 COL5A1 DAO TTC22 CFAP45 ADAMTS9 HERC1 DKK1 SACM1L PRR5-ARHGAP8 CAMK2N2 MYBPC1 GOLM1 TMEM109 IL1RAP GLIPR2 SYT8 ERC2 TBX4 KLB ZBED2 EGR1 ITIH1 BCAN FUT4 DNAH17 KCNF1 KLRK1 TBX10 UNC93A DPP4 ZNF724 AHNAK2 SLC6A12 CCL14 PCDHGA6 USHBP1 POTEI FZD4 WNT10B RAMP2 MYCN UGT2B7 ANKRD18A ZG16 CYP26B1 VDAC2 SERPINB2 ARHGAP11B BAAT H4C5 AKAP12 NTN3 ANKRD35 AKR1B10 ALDH8A1 TRIM50 FAM171A2 GRB10 MYH9 TMEM92 KRCC1 SLC6A9 ZCWPW1 SCART1 RGS19 CCNO CEP170B EGR4 CCND1 ENO1 VASH1 H3C2 SMIM10L2B RASD1 PIWIL2 IGFN1 GOLGA8N ZNF808 SDC3 TCP10L HOXA6 EPHA1 KIAA1549L FOXD1 SLC9A3 SULT2B1 CEP164 PRSS8 DAAM2 IL23A ARHGAP23 CLSPN STAB1 IDS FOLR1 SLC52A3 RNF148 HIVEP2 RAMP1 PCDHGB2 LCP1 PAEP SERPINF2 DYRK3 PROSER3 SLC48A1 CCDC88C MGAT5B MROH2A CNN1 MAN1C1 BEAN1 DIO1 SOX2 SLC22A7 TRAM1L1 OBSCN EHMT1 ANKRD13B FAM186B SYPL2 ALDOB IFITM10 TNNT3 EBI3 LYPD3 MTCL2 PCOLCE ETV2 ZNF583 SPACA6 CROCC CARD11 IL18 SLC40A1 TNFSF14 ARAP3 NUGGC LHX1 OSCAR MTTP TNRC6B KLHL11 SSC4D BHMT2 ZSWIM9 COL9A2 PTGDR2 TNS1 GJC1 RNASE13 MPP7 CYP2E1 RP1L1 IL11 SMPDL3B TMSB4X BTBD19 TUBA4B TRIM22 GSE1 PTGR1 PGC TMEM278 WIPF3 ARHGAP40 HOXC9 TMC4 H2BC17 MZB1 MFAP2 PTGIR CIDEB CDKN2A FMNL1 PRKG1 FA2H ELN EPB41L1 TLX2 CRX CEP250 DDAH1 C9orf152 PLEC CYP3A7 CYP17A1 CFAP100 H2BC5 SZT2 ZNF888 CFAP251 ANKRD36C FAIM2 TMPRSS2 CABIN1 WNT6 RNF144B ACE2 CSDC2 TUBB1 BHLHE41 ZCCHC12 AKR1C2 MDH1B BICD2 ZBTB47 HOXA13 FMN1 ZNF587 CCND2 MT1F ZNF320 NES ERVV-2 ZFHX2 PAIP1 QPCT PLA2G2A MAML3 ITPR3 KRABD2 RBM20 RIPPLY1 POTEF CACNB3 ZNF460 SLC5A11 HP VLDLR CHST14 SYNE2 RALGAPA2 CPLANE2 MAPK11 HAO1 RGS9BP MSMO1 CFAP144 CPAMD8 KANTR FNDC10 LCK GPR3 ADAMTS7 ANKRD11 NCR3LG1 ZNF618 CD164L2 NPIPA8 TMEM255B HAMP FOXO3B TBX1 MFSD2B MMP7 ZNF611 TMEM45A CARD16 SERPINB5 H4C8 ZNF629 HSD17B2 POMK GPR150 HAL CRYAA NINJ2 PAGE1 KLF2 KRT6A ANXA8L1 HIC1 MUC2 UBR4 PTAFR MMP19 CTSS FBF1 H2AC21 SLC7A7 ZNF852 CUL9 CEP295NL EHBP1L1 ANKDD1B PDCD1 H4C3 CYP2B6 CLCNKB SRSF12 FOLR3 EME2 MUC3A COL7A1 MACF1 PROZ SLC51B ZNF608 TSPAN8 MOG ID2 PTPRB SPTBN5 TMEM121 G6PC1 FGD3 GPR153 ACP5 C8B UPK1A RASA3 SDCBP2 ZBTB20 FAM78A GNL3L WNT9A TMEM156 CRACD LCOR FXYD3 EDN2 SCPEP1 SLC7A10 PDZK1 SIT1 CYP2D6 C1orf210 PTGES FJX1 SLC4A3 LGALS7B IL1RN SLC25A21 BIRC7 MAB21L4 GPATCH8 NHLRC1 PPARGC1A LRRC49 ADGRA2 TMEM88 AKAP13 CFAP263 DEPP1 CFAP97D1 RIMBP3 H4C16 MSMB TPPP STARD9 TUBB8B ZNF112 SAA4 FRMD6 RAB11FIP1 GSDMA RIMS4 DHDH MICAL1 ITGA10 ITGA3 CYP19A1 IL1R2 ANKRD36 PAQR5 CATSPERG PRSS22 SPINK4 ST8SIA5 RSKR VSIR NUMA1 URGCP-MRPS24 DRC7 ECSCR ZBTB42 PLAU CPA4 NPTXR LTB CFAP184 NRP1 ABCA3 KMT2D KRT7 GJC2 SPRED3 EGR3 HOXC12 CDKN2B RAB25 CD8B
